Paper: PMC12416195
Source: Rummagene, which extracts columns of genes from supplementary tables. Genes are given as human symbols even where the study used another organism, and not in the table's order.

Column: KGMI_A_2546998_SM5195.xlsx-table_S18-Proteins
Genes (17): CD93, DPP4, MEPE, HGF, OSM, CNTN1, MMP12, ZBTB16, PGLYRP1, CLEC6A, TREM1, FAP, CXCL11, CLEC4D, CDCP1, CXCL9, CPA1
